Paper: PMC11336764
Source: Rummagene, which extracts columns of genes from supplementary tables. Genes are given as human symbols even where the study used another organism, and not in the table's order.

Column: main.nxml-Table_2-Feedstuff; main.nxml-Table_3-Feedstuff; main.nxml-Table_4-Feedstuff
Genes (5): CP DMPK NRG1 SGCA SLC39A4
